Paper: PMC9985947
Gene lists read by software from the paper's tables and supplementary files (Rummagene). Names were converted to human gene symbols, whatever the organism studied; row order is not kept.

Column: c-79-00071.nxml--Unnamed_0
Caption: The 13C NMR spectrum of SUL was assigned according to Fu et al. (2016 **▸**)  CP/MAS solid-state 13C NMR chemical shifts (ppm) of SUL and IC1C2C3C4C5C6C7C8
Genes (6): C2, C5, C3, C7, C4A, C6
